Gene lists read by software from the paper's tables and supplementary files (Rummagene). Names were converted to human gene symbols, whatever the organism studied; row order is not kept.

Genes (1132): HIBADH, ATP5MK, SIRT5, UQCRQ, ATP6V1H, MTX2, BCO2, NFKBIL1, RPS5, MYOM1, MRPS27, IDI2, CASQ1, KRT1, NMRAL1, RP1, ITGA2B, MRPL46, TIMP3, PRG4, FUNDC1, SUCLG2, FNDC1, RPS13, RAP1A, GPD1, AGO1, GSN, RPS16, YWHAZ, CFL2, PARS2, TKFC, NDUFAF6, CLPP, DLG2, MYH7B, AGL, LRRK2, DLST, TLCD4, ADHFE1, ANKRD2, NNT, BCAP31, LTF, HSDL1, TRAP1, PTCD3, PGM5, ETFB, TRIM72, SLC25A4, MRPS22, TMEM223, MYL3, DHODH, CAMK2D, HINT3, SCARB2, RORC, GPD1L, NDUFC2, IVD, MYBPC2, UQCC1, CFAP57, ACOD1, NCEH1, MMUT, ENPP4, SLC22A17, ACOT13, MICOS13, ATP2B1, CFAP47, TPM1, TIMM50, RAB7A, PTPA, SLC44A2, CCDC127, CYC1, TRIM42, AHCY, CD47, MYL1, ALDOA, NDUFS8, GUF1, C1QBP, FH, CROCC, DSP, NDUFS6, RPGRIP1L, ERN1, CAMK2B, MIDN, FAHD1, OPA1, FERMT2, RCC1L, H4C11, SPTBN1, PAM16, GDI1, ALDH6A1, MPV17, DCD, KRT33B, MB, EGF, AGK, RPL11, ITGAV, ABCC6, SGCA, CLYBL, NDUFAF5, NDUFA13, COL6A1, COX7B, IRAG2, TUFM, EPM2A, NCBP2AS2, ACOT1, COL14A1, ACOT9, ATP2B4, VCP, CA2, APEX2, PLIN3, SOD1, TST, ACAT1, IDO2, MRPL24, MRPS28, UQCR11, ANXA6, SMDT1, FDX2, PARK7, SLC36A2, TPI1, FAT2, CD59, HARS2, KRT85, DAG1, SMCHD1, MOGS, HBD, ANXA5, NIPSNAP3A, SPATA9, ATP5ME, FN1, NDUFA10, BCAM, TIMM8A, PLIN1, TF, MMP15, FABP5, MCEE, DNAJC11, NDUFB6, SLC25A5, MTMR1, HLA-DQA1, MSN, PTGR3, HGFAC, HBA1, CSRP3, ABCB6, NDUFAF4, COL1A2, PRIM2, TNNC2, GGCX, NDUFA7, ATPAF1, CP, TAGLN2, PNPT1, YWHAH, HLA-B, RAP2B, TRMT10C, BCKDHA, ACTA2, CCDC89, HACL2, CACNA2D1, MYH8, CARD19, NAXE, MT-ATP6, NME3, DDX28, MRPS31, MYOT, SPG7, RHAG, NDUFS1, GPX1, ZYG11B, ARF1, STOM, ETHE1, ANKRD18B, KRT35, COX6C, NFU1, SLC22A4, IDH2, HEATR1, FNDC3A, ACTBL2, OMA1, RHOA, DDX41, CNDP2, ATP1A1, ATP5MJ, MTRF1L, HSPB1, MCTS1, AKR1B1, MRPL4, ELN, MRPS24, KRT10, TFAM, GEMIN5, ATP5F1B, HK1, RPS4X, MRPS35, SCO1, APOB, HACD1, DPYS, PKD2, TALDO1, SLC2A11, MARCHF5, LANCL1, IPO5, LRPPRC, C8orf82, TMLHE, SLC25A11, PHB1, FABP4, PKM, XRCC5, SLIRP, RPLP2, HLA-A, DHTKD1, SDHB, ORM1, PYURF, C4B_2, MRPL45, ETFA, SLMAP, AGPS, CHUK, PPP4R3C, NUTF2, RBM25, NDUFA9, MRPL21, DPT, MRPL10, SCAF4, HEBP1, GNB2, FZD2, NDUFB10, SDR39U1, SLC25A20, GCDH, RAB2A, PGAM2, S100A13, ABHD11, DPP8, PGRMC2, PLEC, PFKM, TXNRD2, NDUFB7, KRT82, GLRX, DHRS4L2, PPTC7, PKD1, KRT31, DYRK2, DERA, MRPL38, EIF3A, CANX, MYL2, TMEM43, RDX, DCXR, RPL6, COX7A1, ALDH5A1, ACSS3, UQCRC1, GFM1, RAB1B, MED27, FXN, LEMD2, MRPS21, CA3, CYB5R3, MICOS10, RRP8, COX4I1, TMEM205, LONP1, S100A8, COL4A2, TSFM, APOOL, PRDX4, PCMT1, PHKA1, MYL6, CCNC, NDUFS3, SDHA, AIFM1, LRRC71, OR4K15, CEP192, TIMM13, COQ3, ENO1, AOPEP, CHST13, PCOLCE2, FA2H, COX6B1, PCCB, CAT, SCCPDH, TMEM143, BIN1, H3-3A, CISD2, ACTN4, ASPN, PTGIS, MICU2, NUBPL, LACTB2, CAB39, REG3A, SERPINC1, EPB41, DBI, TXN, ALDH3A2, LARS2, A2M, MRPL13, UQCC3, BSN, EPHB1, MUC13, MPST, SIRT2, USP28, EPHX1, UBR5, KIF7, CRAT, MRPS33, SAMM50, NIPSNAP3B, NDUFS5, THNSL1, TPP1, GNB1, LAMA2, SAMD11, SLC6A8, RHD, CSF2RB, PHB2, HTD2, FANCM, NDUFA8, TNNI1, MYH7, VPS11, ARID4A, MYL11, IGLL5, IGFN1, PSMA3, CAPNS1, ATP5PO, CRIP3, RHPN1, PDK2, RYR3, NDUFS2, WDR37, ILF2, FGD2, PISD, KRT16, WARS1, ATP2A1, MRPS34, CTAG2, MMAA, TUBA4A, NAV1, PPA2, CBR4, TIMMDC1, ANXA2, RPL30, PRTN3, FGA, CD81, HSD17B12, ACO2, GNAQ, SUOX, APEX1, OXSM, SDHAF2, TUT7, UBE2N, MYH6, PREP, GSTK1, UQCRC2, HSD17B4, ADH5, PRKACA, NDUFA3, GSTM3, AOC3, LRRC39, APOA2, GAMT, TEX35, CD9, ECH1, COQ6, DPYSL3, SERPINA3, PRDX6, MRPL1, S100A7, SKP1, SAA1, SHISA4, COQ7, CRYAB, RBPJ, PPP1R7, PDLIM3, ARPC4-TTLL3, SGCB, PLSCR1, ABCC9, TKT, LETM1, COL6A3, CAPN1, MRPL50, ISOC2, CASQ2, HADHB, TTN, SGCD, SDHD, ACADS, AKR1C3, SLC4A1, COX20, BCAT2, SFXN1, CKMT2, PRELP, OPA3, ATP5F1E, ISCA2, DYSF, GCSH, FBP2, HDHD5, FKBP1A, ECHDC1, NDUFA6, EFCAB3, TMOD1, CCDC24, PITRM1, SLC41A3, SLC14A1, MTARC2, TUBA1A, GSR, LNPK, NDOR1, MIMS2, COX7A2, ATP5F1A, ZNF586, SUCLG1, GSTM2, DDT, SLC25A3, UBA1, RIMS3, CAPZA2, UQCRB, NLRP7, CHDH, ATP2A2, STKLD1, MT-ND5, HSPA5, DYNC1H1, FBXL14, H2BC11, MTCH1, CARNS1, LYPLA1, NDUFA2, PODNL1, MIF, CMBL, SPATA20, ME2, S100A10, CYCS, ALOX5, RALA, COQ5, AFG3L2, PRXL2A, MUS81, ESRRA, MROH2A, CAMK2A, THY1, MAP3K6, COL1A1, MYOM2, HNRNPLL, SLC35A4, CISD3, PREB, CKAP4, BPI, DNAJC19, PLCXD1, ABCD3, CKM, PIGS, DPM1, NDUFV1, APOA1, MRPL28, ACOT2, HAUS7, MECR, LDHA, PACSIN3, CS, CELA2A, NAA16, SPAG9, ACADSB, RACK1, ELAVL1, SLC29A1, DDOST, TMX3, H2BC5, AUH, ERLIN2, STK31, MRPS23, CHCHD2, LAMP1, HDHD2, FASN, PLGRKT, TMEM126A, LAMC1, ACTA1, CYB5R1, HBB, LAMB2, OSBPL6, COQ10A, ABCG8, DIAPH1, SOWAHB, CRYZ, MRPL57, POTEI, PFN1, UFSP2, EPDR1, MCCC1, DNAJA2, MRPL49, LRRC56, BLVRB, PRDX5, PKD1L1, CACNA1S, HOXB8, NDUFB3, SOD2, CLPB, VDAC3, DCN, ART5, ACTC1, DAP3, KRT83, ARHGAP10, ACSF2, TOMM40, PDLIM7, TNNT1, TNNC1, SRP9, SCN4A, TIMM44, RUFY4, MYH14, MAOA, HMGCL, GSTM4, WDR12, NDUFA5, SGPL1, COBL, RPLP1, DDX60L, EHBP1L1, SHISA8, ECI2, IFT74, TIMM17B, MRPL48, KLC4, DNAH7, SAR1B, GET1-SH3BGR, NLRX1, DVL1, FDX1, PDHA1, ORM2, MTCH2, DPH2, TAF1D, ALDH2, CAMK2G, BRD2, MTARC1, AMPD1, TDO2, EIF4G1, RPN1, VIM, LUM, HADHA, GFM2, PDIA6, MRPL58, HNRNPK, FLNA, LACTB, LDHD, PSMB11, AQR, GPC1, MYH11, FLNB, TPM2, GNAI2, SPTB, HHATL, MAVS, DLD, HLA-C, PC, DARS2, ASAH1, COA3, GLO1, FDXR, COXFA4, ATAD3A, MT-ND1, BCKDK, TPM4, GNPAT, NCLN, DMAC2L, NAP1L4, ENDOD1, ALB, USP14, DHRS7C, FAM184B, TTR, UQCC2, EMC3, FLOT1, MAGEB17, UQCR10, STIM1, TUBA8, PGK1, PTGIR, PPP1CA, COX8A, IL17RA, DECR1, FZD5, CYB5A, CDC40, ACAA1, TNNI2, RHCE, PLPBP, ACTL6A, CTNNB1, SMC1A, TACO1, COQ8A, UBE2D3, PMPCA, LRRFIP1, TPM3, PDLIM5, RAB10, MPDU1, HSPD1, MYH3, PRDX1, USP10, CISD1, CLTC, GOLGB1, ECHDC2, PCCA, SGCG, ITGB1, RRAS2, PRSS33, DOCK9, CDH23, PSMA2, KLHL38, ACADM, SLC39A14, ACAD8, RPRD2, DMXL2, MRPL44, SUPV3L1, POTEF, MT-ND4, HSPA1B, MYOM3, EFEMP1, GABBR1, CPOX, ATL2, RHOT1, SI, MME, MYH4, HLA-DPB1, MRPL41, ANK1, IDH3B, ATP5F1D, UNC13B, NDUFS7, SUN1, ACAD9, GNA11, LGALS3, SELENBP1, ATP5PD, COL12A1, HP, PRPSAP1, PRIMPOL, BCS1L, POC5, AKR1A1, PDF, NDUFAB1, ATP5MG, CLU, MRPL40, TMEM38A, KRT2, MRPL39, OBSCN, MRPS7, VWA8, GK, P4HB, PSMA4, JAGN1, FABP3, MUC4, MYO18A, GSTP1, MGST3, SLC25A24, TSGA10, MYH13, NDRG2, SLC75A1, PPFIA1, SMYD1, CAND1, ARSF, MYH1, GOT2, SNTB2, FAHD2B, SPACA4, MAP1LC3B2, DISP2, TLN1, MTIF2, GAPDH, ATP5PF, HADH, SERTAD2, AKR7A2, APOH, PFAS, ZIC5, NDUFB1, OGDH, SYNPO2L, HDAC4, IPO7, BCL2L13, UQCRH, PRDX3, OIP5, PANX1, RNH1, CASP14, CPT2, SSBP1, KRT33A, PDXK, HBA2, MRPL20, ACTN1, EIF5A, PCDHGB6, CLPX, TMED10, HTRA2, MDH1, DLAT, ABHD16A, MRPS9, KRT9, ESYT1, KGD4, LRRC20, TCAP, WASHC4, PLCD4, TRIM32, ERAP1, NME2, CD151, ENO3, CFAP95, C2CD4A, REL, MICU1, CPNE5, MCTP1, FUNDC2, MTPAP, SRMS, D2HGDH, IER3IP1, FRRS1, ASIC4, RRAS, GRHPR, ACTB, BANF1, MACROH2A1, PDPR, PDK4, DDB1, MDH2, MPO, MKI67, FECH, ANKRD36B, MCU, SLC16A3, GPT, TMX1, SYNCRIP, ACTN2, ASPDH, HPX, TMX4, IDE, ADSS1, NEB, KIN, L2HGDH, ACSF3, ABHD10, NDUFB4, RTN2, GC, CDK17, TNNT3, PRSS22, GATM, TAGLN, MPC2, PPP2R1A, ERP29, PSMC6, NDUFS4, GSS, MLC1, HSDL2, CD36, ALDH7A1, APOO, VKORC1L1, STOML2, SART3, AHNAK, CRELD1, MYH10, SARS2, VCL, TSSK4, PPIB, GYPA, BDH1, SRL, MFAP4, HSD17B10, MRPS16, CDKL5, FLNC, MYH2, CARD16, SPR, CAMTA2, AK2, HM13, USP37, ECHS1, C3, DMD, ABCB7, OXCT1, TAF6, CTBP2, TBC1D15, AK3, MT-CO1, CYB5B, COX5A, MACROD1, MYH9, MT-CYB, HSPG2, FHOD1, CCNL1, CUTA, EEF1A2, MT-CO2, CA1, TGFBI, PRKAR1A, MYL6B, APCS, CYBB, RYR1, CBL, SPTA1, FIS1, PAIP1, CALML5, FASTKD2, SYNE1, GPT2, AGMAT, S100A1, SF3B2, CILP, DIMT1, GANAB, SERPINA1, SERPINB5, SPTAN1, OR2T12, MTFP1, YWHAB, KRT14, PCDHGB3, BSG, OSTC, DHCR7, DHRS7, CKB, AP2B1, LBP, NADK2, GNAS, PYGM, PTRH2, ABCA5, CCT8L2, MFGE8, TNXB, RSU1, ACSS1, ABCD1, NDUFV2, GP1BB, NT5C, ECSIT, HRC, HLA-DRA, ATPAF2, NT5C3A, NDUFA11, ATP1A2, DHRS7B, FAAH, SYT16, FNDC8, MLYCD, GSTZ1, POLDIP2, WNK1, MRPS17, TIMM21, JSRP1, GCAT, ESD, RMND1, TAOK2, OCIAD1, SURF1, EEF2, FTH1, ATP2B2, DTNA, APOBEC2, NAPB, HSP90AB1, MT-ND2, SYPL1, PRORP, NPHS2, NIPSNAP2, TOMM22, YARS2, HSP90B1, APMAP, NDUFAF3, TMEM70, ALDH4A1, MIPEP, UNKL, FITM1, KRT6B, ANKRD33B, IBA57, VDAC2, FRMPD3, MCCC2, TMEM186, LAMB1, PTGES2, KRT77, RIDA, NDUFB9, UBE2L3, COX7C, SYNJ2BP-COX16, ACYP2, NOMO1, TMEM65, TIMM22, PEBP1, NTN4, SLC25A19
Column: pnas.2508286123.sd04.xlsx-Dataset_S4-Unnamed_21

Paper: PMC13056071
